Paper: PMC9062580
Gene lists read by software from the paper's tables and supplementary files (Rummagene). Names were converted to human gene symbols, whatever the organism studied; row order is not kept.

Column: Table_3.XLSX-Sheet1-Table_S3_Leading_edge_genes_associated_with_metabolism_of_protein
Caption: low-RFI. Leading edge genes are those that are enriched within the gene set. See **Supplementary Table 3**  Click here for additional data file
Genes (83): MANEA RPL36 TRAPPC5 COMMD8 GOLM1 FUCA2 RPLP2 RPL29 H2AC25 RPL7A BCL10 RPS3A RPL23 SOCS3 RPL10A ELOC RPL38 B4GALT6 SATB1 ADORA2B RPLP1 RPS4Y1 TOP2A H2AC8 RPL21 H4C2 RPL35 RPL8 C1GALT1 RPL27 H2BC26 ELOB GNB4 RPL34 RPL39 GALNT1 RPS11 NR3C1 PDCL RNF2 ALG2 TOPORS CASP8AP2 FBXL3 GNE DPH6 HSP90B1 CKAP4 CNIH1 RPL18A H2AC16 H2BC5 RPL9 FPGT H2BC7 SLC35A1 RPL12 RPS20 TOMM20 RPS16 RPS27 PCNA PGA5 NFKBIA GNG10 BIRC5 RPS4X MAN1A1 UBE2D1 RPS3 B3GNT2 RPL5 DPH5 RIPK1 RPS19 SKP2 FBXL14 GALNT3 MPDU1 RPS10 RPL24 SLC30A5 SAR1B
